Paper: PMC7346329
Gene lists read by software from the paper's tables and supplementary files (Rummagene). Names were converted to human gene symbols, whatever the organism studied; row order is not kept.

Column: 12986_2020_Article_476.nxml--GOIs
Caption: on obesity and insulin sensitivity state, as demonstrated in Tables 2, 3, 4 and **5**  Relative Expression Levels for GOIs between Obese Non-Diabetic and Non-Obese Non-Diabetics ParticipantsIRS1PI3KPDK1AKT2GLUT4PTEN
Genes (5): PTEN, SLC2A4, AKT2, IRS1, PDK1
